Paper: PMC4830524
Gene lists read by software from the paper's tables and supplementary files (Rummagene). Names were converted to human gene symbols, whatever the organism studied; row order is not kept.

Column: pgen.1005989.s012.xls-LS_G5_DMFS_upstream_regulat-Supplemental_table_5_G5_DMFS_signature_upstream_regulatory_genes
Caption: and the progesterone receptor were also identified as significant upstream regulators in both analyses (**S5 Table**)  Upstream drug analysis for the gene signatures, as determined using the Ingenuity Pathway Analysis tools.(XLS)  Click here for additional data file
Genes (791): A2M, ABL1, ACKR1, ACKR2, ACOX1, ACSL5, ACSS1, ACVR1, ACVR1C, ACVR2B, ADAMTS5, ADCY2, ADIPOQ, ADRA1A, ADRA1B, ADRA1D, ADRB1, ADRB3, ADRM1, AGA, AGER, AGT, AHR, AKR1B1, AKT1, AKT2, ALOX5, AMBN, ANGPT1, ANGPTL6, ANXA5, APBA1, APOA4, APOB, APOC3, APOE, APP, AR, ARAF, ARHGEF2, ARID1A, ASAH1, ASF1A, ATF3, ATF4, ATG7, ATP1A1, AZGP1, B2M, BAG1, BAG3, BAX, BCAR1, BCL2, BCL6, BCR, BHLHA15, BIRC5, BMI1, BMP2, BMP4, BMPR2, BNIP3L, BOC, BOP1, BRAF, BRCA1, BRD4, BRINP1, C5, C5AR1, CALCOCO1, CALCR, CALR, CAMK2N1, CAMK2N2, CAT, CAV1, CAV2, CAV3, CBL, CCDC80, CCL2, CCL5, CCN1, CCN2, CCNC, CCND1, CCND2, CCND3, CCNDBP1, CCNE1, CCNI, CCNK, CCT5, CD2, CD24, CD40, CD40LG, CD44, CDCA2, CDH13, CDH2, CDK1, CDK20, CDK4, CDK5, CDK9, CDKN1A, CDKN2A, CDT1, CDX2, CEACAM1, CEBPA, CEBPB, CEBPD, CELA1, CELF1, CETP, CGGBP1, CHEK2, CHUK, CIITA, CINP, CIP2A, CITED2, CKS1B, CKS2, CLCA2, CLU, CMKLR1, CNOT6L, CNOT7, CNPY2, CNR1, COL1A1, COPS3, COPS5, COPS6, COPS7A, COPS7B, COPS8, CORO2A, COX6A2, CR1L, CREB1, CREBBP, CRH, CSF1R, CSF2, CSF3R, CSRP3, CTBP1, CTNNB1, CTNNBIP1, CUL4A, CUL4B, CUX1, CXCR4, CYP19A1, CYP2C9, CYP2J2, DACH2, DAXX, DBF4B, DCAF1, DCN, DDB1, DDB2, DDR1, DDX17, DDX3X, DDX5, DHX8, DICER1, DIRAS3, DLGAP2, DMBT1, DMD, DNAJB4, DNASE1L3, DNMT1, DNMT3B, DPH1, DPY30, DTX1, DYRK1A, E2F1, E2F2, E2F3, E2F4, E2F7, E2F8, EBF1, EBF4, EBI3, ECT2, EDN1, EEF2K, EGF, EGFL7, EGFR, EGR1, EID2, EIF2AK2, EIF2AK3, EIF2B1, EIF2S1, EIF4E, EIF4EBP1, EIF4H, ELAC2, ELF4, ELK1, EP300, EP400, EPAS1, EPCAM, EPO, ERBB2, ERBB4, ERBIN, ERCC1, ERCC2, ERCC3, ESR1, ESR2, ESRRG, EWSR1, EZH2, EZR, F2, F2R, FADD, FAM3B, FAS, FBN1, FBXO31, FBXO32, FBXO4, FECH, FFAR4, FGF1, FGF2, FGF4, FGFR1, FGFR2, FGFR4, FH, FHL2, FKBPL, FLT1, FN1, FNIP1, FOS, FOXA1, FOXA2, FOXC1, FOXC2, FOXG1, FOXM1, FOXO1, FOXO3, FOXO4, FSTL3, FXYD1, FZD9, FZR1, GAL, GALR2, GATA2, GATM, GCG, GDF11, GDF15, GDF2, GFI1, GH2, GHR, GJA1, GJA3, GLI1, GLI2, GNB1, GNB2, GNG3, GNL3, GNPAT, GPC1, GPC3, GPD1, GPER1, GPI, GPR4, GPS2, GRIA3, GRID2, GRK2, GRPR, GSK3B, GTF2B, GTF2I, GTPBP4, H2AZ1, HAP1, HAS3, HBEGF, HBP1, HDAC1, HDAC10, HDAC2, HDAC3, HDAC4, HDAC7, HEXIM1, HGF, HIC1, HIF1A, HMGA1, HNF4A, HNRNPA2B1, HNRNPD, HNRNPK, HOMER2, HOXA10, HOXB13, HRAS, HRG, HSD11B1, HSF1, HSPA9, HTATIP2, HTT, HUWE1, ICMT, ID3, ID4, IDH1, IFI16, IFNA2, IFNAR1, IFNG, IFNGR1, IFNL1, IGF1, IGF1R, IGF2, IGFBP7, IKBKB, IKBKE, IKBKG, IL15, IL1B, IL2, IL27, IL31, IL33, IL4, IL6, ILKAP, IMPACT, ING3, ING4, ING5, INHA, INS, INSIG1, INSR, IRF1, IRF2, IRF3, IRF5, IRF7, IRGM, IRS1, IRS2, ISX, ITGA5, ITGAV, ITGB1BP1, JADE1, JAG1, JAK1, JAK2, JARID2, JUN, KCNJ12, KDM1A, KDM5A, KDM5B, KDR, KHDRBS1, KHDRBS2, KITLG, KLF2, KLF4, KLF5, KLK4, KMT2A, KMT2D, KRAS, LCAT, LCN2, LCOR, LDLR, LEP, LEPR, LGALS3, LGALS8, LGALS9, LIF, LIN28A, LIPE, LMNA, LMNB1, LNX2, LPL, LRAT, LSM1, MAGEA11, MAGEA4, MAP2K1, MAP2K7, MAP3K1, MAP3K14, MAP3K5, MAPK1, MAPK14, MAPK8, MAPK9, MAVS, MAX, MBD1, MBD2, MCF2L, MECP2, MED1, MED15, MEMO1, MEN1, MET, MKKS, MLX, MLXIP, MNAT1, MNT, MOS, MRAP2, MSTN, MT1E, MT1H, MTA1, MTM1, MTPN, MUC4, MYBL2, MYC, MYCN, MYLIP, MYOCD, NCF4, NCK1, NCOA1, NCOR1, NCOR2, NCSTN, NDP, NDUFA13, NEIL1, NELFA, NFATC2, NFIC, NFKBIA, NFYA, NFYB, NFYC, NGFR, NHERF2, NKX2-1, NKX2-3, NKX2-5, NLRC5, NME1, NOS2, NOTCH3, NPC1, NPY1R, NQO1, NR0B2, NR1H2, NR1I3, NR3C1, NR4A1, NRAS, NRIP1, NSA2, NTRK2, NUP98, NUPR1, OGA, OGT, OSM, OXT, PARP9, PASK, PAX7, PBRM1, PBX1, PCBP4, PCLAF, PDE1A, PDE3A, PDGFB, PDGFC, PDPK1, PDZK1, PER1, PER2, PEX2, PFKFB3, PGR, PHF5A, PIAS1, PIAS2, PIGA, PIK3CA, PIK3R1, PIM1, PKP2, PLAC1, PLAGL1, PLAU, PLIN1, PLIN2, PLK3, PLOD1, PLSCR1, PLSCR3, PML, PMS2, PNPLA2, PNPT1, PNRC2, POFUT1, POLR2A, POMC, PON3, POR, POU2F1, POU5F1, PPARA, PPARG, PPARGC1A, PPP1R15A, PPP3CA, PRDM1, PRKAA1, PRKAA2, PRKACA, PRKAG3, PRKCA, PRKCD, PRKCE, PRKCG, PRKCH, PRKCZ, PRKG1, PRL, PRLR, PRMT5, PRNP, PRR5, PSAP, PSEN1, PSEN2, PSMB9, PSMD10, PTEN, PTGER2, PTH, PTHLH, PTK2, PTOV1, PTPMT1, PTPN2, PTPRC, PTPRF, PTPRU, PTTG1, PYCARD, PYY, RAB1B, RAC3, RACK1, RAD21, RAD51, RAF1, RAI1, RALBP1, RAP1GAP, RARRES2, RASSF1, RB1, RB1CC1, RBBP8, RBCK1, RBL1, RBL2, RCAN1, RCE1, REL, RELA, RELB, RETN, RFX1, RFX2, RFXAP, RHOA, RHOH, RHOJ, RIPK2, RLIM, RLN1, RNASEH2B, RNASEL, RND3, RNF126, RNF187, RNGTT, ROCK1, RORA, RORC, RPLP0, RPRD1B, RRAD, S100A11, S100A4, SALL2, SAT1, SCD, SCP2, SDC2, SELPLG, SERPINA1, SERPINB5, SF1, SHH, SHOX, SIN3A, SIN3B, SIRT2, SIX6, SKP2, SLC16A2, SLC25A13, SLC29A1, SLC9A3, SLPI, SMAD1, SMAD4, SMAD7, SMARCB1, SMC3, SMO, SMPX, SMTNL1, SNCG, SNX6, SOCS1, SOSTDC1, SOX2, SP1, SP2, SP3, SP4, SPARC, SPP1, SPTLC2, SRC, SREBF1, SREBF2, SRPK2, ST8SIA1, STAT1, STAT3, STAT4, STAT6, STEAP4, STK11, STUB1, SUMO2, SUMO3, SYNM, SYVN1, TACC3, TAF1, TAF4, TAP1, TAPBP, TASP1, TBL1X, TBX2, TCF12, TCF3, TCF4, TCF7L2, TERT, TFAP2C, TFDP1, TFF2, TFRC, TG, TGFA, TGFB1, TGFB1I1, TGFB2, TGFB3, TGFBR1, TGFBR2, TGM2, THPO, THRA, THRB, TIMP2, TIMP3, TKT, TLE1, TLR7, TMEM8B, TNF, TNFSF10, TNFSF11, TNFSF12, TOB1, TOP3A, TOPBP1, TP53, TP63, TPPP2, TRADD, TREM1, TRG, TRIM24, TRIM29, TRPC1, TSC2, TSPYL2, TWIST1, TXN, TXNIP, U2AF2, UBA1, UBD, UBE2E1, UBN1, UCHL1, UCP1, UCP3, UHRF2, URGCP, UXT, VAV3, VCAM1, VEGFA, VENTX, VHL, VIP, VPS36, WBP2, WDR13, WNT1, WNT16, WNT3A, WNT7A, WT1, WWP1, XBP1, XIAP, YBX1, YBX3, YY1, ZBTB17, ZBTB5, ZBTB7C, ZBTB8A, ZFHX3, ZFYVE16, ZIC1, ZIC2, ZNF217, ZNF451

Column: pgen.1005989.s012.xls-LS_G5_MetCorr_Upstream_analysis-Extended_data_table_4_G5_Metastasis-correlated_signature_upstream_regulatory_genes
Genes (845): ABCA1, ABCB4, ABCG1, ABL1, ACAT1, ACE2, ACKR3, ACTB, ACTL6A, ADA, ADAM10, ADAM15, ADAM17, ADAMTS12, ADAMTS7, ADCY5, ADCYAP1, ADIPOQ, ADM, ADNP, ADORA2A, ADORA2B, ADRA1A, ADRA1B, ADRA1D, ADRA2A, ADRB3, ADRM1, AGA, AGER, AGO1, AGO3, AGO4, AGT, AHR, AIMP1, AKR1B1, AKT1, AKT2, ALB, ALOX15, AMOT, ANGPT2, AP2A2, APBA1, APBA3, APLN, APOA1, APOA4, APOC2, APOE, APP, AQP11, AR, ARAP1, AREG, ARFGEF2, ARHGEF2, ARID5A, ARNT2, ARRB1, ASAH1, ATF2, ATF3, ATG5, ATG7, ATN1, ATP1A1, ATP6AP2, ATP7A, ATP7B, AURKB, AVP, AZU1, BACH2, BAG1, BANF1, BARX1, BAX, BAZ1A, BCL2, BCL2L1, BCL2L11, BCL2L14, BCL6, BDKRB1, BDKRB2, BECN1, BGN, BHLHE22, BIRC2, BIRC3, BIRC5, BMP1, BMP2, BMP4, BMP6, BMP7, BMPR1A, BMPR1B, BNIP3L, BRCA1, BRD2, BSG, BTNL2, BUB1B, C1QA, C1QL1, C1QTNF12, C5, CA1, CACYBP, CALCA, CAMP, CANX, CASP10, CASP3, CASP8, CAV1, CBX3, CCL18, CCL2, CCL20, CCL21, CCL4, CCN1, CCN2, CCN5, CCNA2, CCND1, CCNL2, CD14, CD2, CD24, CD28, CD300E, CD34, CD40, CD40LG, CD44, CD5, CD69, CD7, CD8B, CDC42, CDH1, CDK1, CDK4, CDKN1A, CDKN2A, CDKN2B, CEACAM3, CEBPA, CEBPB, CETP, CFH, CFTR, CHMP6, CHUK, CIDEA, CIDEC, CIP2A, CKAP4, CKLF, CKS1B, CKS2, CLCN3, CLDN7, CLEC11A, CLEC4D, CLEC7A, CLOCK, CLU, CMKLR1, CNR2, CNTF, COL18A1, COL1A2, COL4A3, CPE, CPEB3, CR1L, CRADD, CREB1, CREB3L1, CREBBP, CREM, CRH, CRY1, CRY2, CSF1, CSF2, CTNNB1, CTSG, CTSS, CTTN, CUL4B, CX3CL1, CXCL12, CXCL3, CXCL8, CXCR4, CYBB, CYP19A1, CYP2J2, CYSLTR1, DACH1, DBF4B, DCN, DDIT3, DDX25, DEGS1, DES, DGKH, DHCR24, DHCR7, DHX15, DICER1, DLX3, DNMT1, DOK2, DOK3, DPP4, DRD2, DSG1, DTNB, DYNLT3, E2F1, E2F2, E2F3, E2F4, E2F5, E2F6, E2F7, E2F8, E4F1, EBF1, EDN1, EFEMP2, EGF, EGFR, EGLN1, EGR1, EHF, EIF4E, EIF4G1, EP300, EP400, EPAS1, EPHB6, EPHX2, EPO, ERBB2, ERC1, ERVW-1, ESR1, ESRRA, EWSR1, EZH2, F10, F2, F2R, F2RL1, F3, FAS, FASLG, FAU, FBLIM1, FBLN5, FBN1, FBXO32, FBXW8, FCER2, FDFT1, FGA, FGF1, FGF19, FGF2, FGF4, FGF7, FGFR2, FHL2, FLI1, FLT3, FN1, FOS, FOXA1, FOXC1, FOXM1, FOXO1, FOXO3, FOXO4, FOXP3, FRMD6, FSHB, FXYD5, FYN, GADD45A, GADD45B, GAK, GAS6, GATA3, GATA4, GCG, GDF2, GFI1, GIP, GJC1, GKN1, GLDN, GLI1, GLI2, GLI3, GLIS2, GNA12, GNAI2, GNB1, GNG2, GNLY, GNRHR, GPBP1, GPX1, GRID2, GRN, GSK3A, GSK3B, GSTA4, GTF2H1, H1-6, HCAR2, HDAC1, HDAC2, HDAC5, HDGF, HGF, HIF1A, HMGA1, HMOX1, HNF4A, HNRNPA0, HOXA10, HOXA9, HOXC6, HOXC8, HPGDS, HPS1, HPSE, HRAS, HSF1, HSPA5, HSPB2, HSPB3, HSPB6, HSPD1, HSPG2, HTR2A, IFI16, IFI6, IFNB1, IFNG, IGF1, IGF1R, IGF2, IGFBP1, IGFBP2, IGFBP3, IGFBP5, IKBKB, IKBKE, IKZF1, IL10RA, IL12B, IL13, IL15, IL15RA, IL17A, IL17C, IL17RA, IL17RB, IL19, IL1A, IL1B, IL21, IL22, IL23A, IL3, IL31, IL32, IL33, IL4, IL5, IL6, IL6R, IL9, ILK, INHA, INHBA, INS, INSIG1, INSR, IPMK, IRAK3, IRAK4, IRF2BP2, IRF4, IRS2, ISX, ITCH, ITGA1, ITGA5, ITGAE, ITGAM, ITGAV, ITGB1, ITGB7, ITGB8, ITIH1, JAG2, JAK3, JARID2, JUN, JUNB, JUND, KAT2B, KCNA1, KDM5B, KITLG, KLF10, KLF14, KLF2, KLF4, KLF5, KLF6, KLK4, KLK5, KMT2A, KNG1, KRAS, LAIR1, LCAT, LCOR, LDLR, LEF1, LEP, LEPR, LGALS2, LGALS3, LGALS9B, LGMN, LILRA3, LILRB1, LIN28A, LIPE, LIPG, LNX2, LPAR1, LPIN1, LPL, LRIG1, LRRC32, LRRC4, LRRFIP1, LSM1, LSP1, LTBP1, LTBR, LY6E, LYN, MAD2L1, MADD, MAP1S, MAP2K1, MAP2K2, MAP2K4, MAP3K1, MAP3K14, MAP3K3, MAP3K5, MAP4K4, MAPK1, MAPK14, MAPK7, MAPK9, MAPKAPK2, MARCKS, MAX, MBP, MC1R, MECP2, MED1, MEF2D, METAP2, MIB1, MICU1, MIF, MITF, MKNK2, MMP13, MNT, MOS, MRTFA, MRTFB, MST1, MT3, MTPN, MTSS1, MTTP, MTUS1, MUC1, MXI1, MYB, MYBL2, MYC, MYCN, MYD88, MYH11, MYOD1, MYOZ2, NAPA, NCF1, NCF4, NCOA3, NCOR1, NCR2, NCSTN, NDUFA13, NEU2, NFAM1, NFASC, NFATC2, NFE2L2, NFKB1, NFKB2, NFKBIA, NFKBIB, NFKBIE, NFKBIL1, NFYA, NFYB, NGF, NHERF1, NKX2-3, NKX2-5, NKX3-2, NLRC3, NLRP3, NME1, NOL3, NOS2, NOSIP, NOTCH1, NOTCH2, NOTCH3, NOX4, NPC1, NPPB, NPR1, NR0B2, NR1H2, NR3C1, NR3C2, NR5A2, NRAS, NRCAM, NRG1, NRG2, NRIP1, NRP2, NT5E, NTN1, NTRK1, NTRK2, NUPR1, OGA, OLR1, OSCAR, OSM, P2RX7, PACSIN2, PAFAH1B2, PAFAH1B3, PAG1, PATZ1, PAX8, PBRM1, PCDH9, PDE1A, PDE4A, PDGFB, PDLIM2, PDPK1, PECAM1, PER1, PEX5L, PF4, PGF, PGR, PHB1, PHGDH, PHLPP2, PI3, PIK3C3, PIK3CG, PLA2G10, PLA2G2D, PLAU, PLCD4, PLCG2, PLD2, PLG, PLIN3, PLP1, PML, POFUT1, POLR2A, PON1, POPDC2, POR, POSTN, PPARA, PPARG, PPIF, PPP1CC, PPP1R1A, PPP2R5C, PRDM1, PRKAA1, PRKCA, PRKCD, PRKG1, PRL, PRMT2, PROC, PROK1, PRTN3, PSEN1, PSEN2, PSG1, PSMD14, PTAFR, PTEN, PTGER2, PTGS2, PTH, PTPN1, PTPN12, PTTG1, PTX3, PYCARD, RAB10, RABL6, RAC1, RAD51, RAF1, RAN, RARRES2, RASGRF2, RASSF1, RB1, RBL1, RBL2, RBM5, RBX1, RCAN1, RDX, REL, RELA, RETN, RETNLB, RGN, RGS10, RHBDF2, RHOA, RIPK1, RIT1, RNASE1, RNASE2, RNASEL, RND3, RNF139, RNGTT, RORA, RORC, RPS3, RPS6KB1, RPS6KB2, RPTOR, S100A6, S100A8, S100A9, S1PR2, SAA1, SAT1, SAV1, SCAP, SCARB1, SCD, SCP2, SCX, SELL, SEMA7A, SERPINA1, SERPINA3, SERPINA4, SERPINB2, SERPINB7, SERPINF1, SFTPA1, SFTPD, SGMS1, SHH, SIGLEC1, SIM1, SIN3B, SIRT2, SLC17A6, SLC3A2, SLPI, SMAD3, SMAD4, SMAD6, SMAD7, SMARCA4, SMARCB1, SMARCE1, SMO, SMOC2, SMPD2, SMYD5, SNF8, SNX1, SOCS3, SOCS7, SOD1, SOSTDC1, SP1, SPARC, SPDEF, SPHK1, SPON2, SPP1, SPTLC2, SRC, SREBF1, SREBF2, SRF, ST8SIA1, STAB1, STAG2, STAT3, STAT4, STAT5B, STAT6, STIM1, STIM2, STK3, STK4, STK40, STUB1, SYK, TAC1, TAF1, TAF4, TAF4B, TASP1, TBP, TBX2, TCF3, TCF7L2, TEK, TERT, TET2, TF, TFDP1, TFRC, TGFA, TGFB1, TGFB2, TGFB3, TGM2, THBS1, TICAM2, TLL1, TLR3, TLR4, TMBIM6, TNC, TNF, TNFAIP3, TNFRSF13B, TNFRSF18, TNFRSF25, TNFRSF9, TNFSF10, TNFSF11, TNFSF12, TNFSF13, TNFSF13B, TNS4, TOPBP1, TP53, TP63, TP73, TPD52, TRADD, TRAF1, TRAF2, TRAF6, TREM1, TRIM28, TSC1, TSN, TSPO, TTC7A, TWIST1, TWIST2, TXN, TXNIP, TYROBP, UBE2V1, UBN1, UCN2, UHRF2, UXT, VAMP7, VEGFA, VHL, VPS25, VTN, WASHC1, WDR77, WNT3A, WT1, WTAP, YAP1, YARS1, YBX1, YY1, ZBTB20, ZFP36L1, ZFP64, ZGPAT, ZNF184, ZNF217, ZNF652

Column: pgen.1005989.s012.xls-LS_G7_DMFS_upstream_analysis-Extended_data_table_4_G5_DMFS_signature_upstream_regulatory_genes
Genes (551): ABCA1, ABCB4, ABL1, ACKR3, ACOX1, ADAM15, ADCYAP1, ADORA2B, ADRB2, AGPAT2, AGT, AHR, AIMP1, AKAP12, AKT2, ALB, ALDH1A2, ANGPT2, ANK1, ANXA7, APC, APLN, APOA4, APOB, APOE, APP, AQP11, AR, ARHGDIA, ARRB1, ATF2, ATF4, ATP7A, AVPR1A, BARX2, BATF3, BCAR3, BCL10, BDNF, BICC1, BMP2, BMP4, BMP6, BMP7, BSCL2, BSG, BTN3A1, C3, C5, CACNA1C, CACNA1D, CADM1, CALR, CARD11, CARD9, CASP1, CBL, CC2D1A, CCDC80, CCKBR, CCL11, CCL21, CCL3, CCN1, CCN5, CCR2, CD14, CD1D, CD244, CD33, CD36, CD3E, CD4, CD44, CD47, CD48, CDK8, CDX2, CEACAM1, CEACAM3, CEBPA, CEBPB, CHUK, CISH, CNR1, CNTF, COL18A1, COL9A1, COMMD1, CORT, CR1, CREB1, CREB3L1, CREBBP, CREM, CRX, CRYAB, CSF1, CTF1, CTNNB1, CTSG, CTTNBP2, CXCL12, CXCR4, CYBB, CYCS, CYP19A1, CYP2J2, DBI, DCLK1, DDI2, DGAT1, DICER1, DKK1, DLG1, DNAJB6, DNMT1, DNMT3B, DROSHA, DSP, DUSP10, DUSP14, E2F6, EBF1, EDN1, EED, EGFR, EGLN3, EGR1, EIF3E, EMP2, ENTPD5, EOMES, EP300, EP400, ERBB2, ERBB3, ERBB4, ESR1, ESR2, ESRRG, ETS1, EYA1, FABP2, FABP5, FADD, FAM3B, FASLG, FBXW7, FCER1A, FFAR4, FGF2, FIGLA, FN1, FOS, FOXA2, FOXC2, FOXJ1, FOXM1, FOXO3, FST, FZD5, GAB2, GABPA, GABPB1, GABRA1, GAL3ST1, GATA2, GATA4, GATA5, GDF2, GDF5, GDF7, GHRL, GMNN, GNA12, GNLY, GNRH1, GNRHR, GRAP2, GSK3B, GSX2, GUCY2C, H1-2, H1-6, HAND1, HAND2, HDAC1, HDAC2, HDAC5, HDAC6, HES1, HEXIM1, HEYL, HGF, HIC1, HIVEP2, HLA-A, HLA-DRB1, HLX, HMG20B, HMGA1, HNF1A, HNF1B, HNF4A, HNRNPA2B1, HNRNPK, HOPX, HOXA11, HOXC11, HRAS, HSPB8, HTATIP2, HTR2C, HTR4, HTT, IAPP, ID1, IDH1, IDH2, IFI16, IFNG, IGF1, IGF1R, IGF2BP1, IGFBP2, IKBKG, IKZF1, IL17A, IL17F, IL17RA, IL1A, IL1B, IL20RB, IL37, IL4, IL6, IL9, INHBA, INSR, IQGAP1, IRF3, IRS1, ISL1, ITGA1, ITGB3, ITPR1, JAG1, KAT5, KCNIP2, KCNN4, KDM1A, KHDRBS1, KIDINS220, KIRREL1, KLF1, KLF2, KLF4, KLF6, KLRB1, KRAS, LAMC1, LAMP1, LCN2, LDLR, LEP, LEPR, LGALS1, LGALS12, LGALS3, LHCGR, LHX1, LHX3, LIF, LIMS1, LIMS2, LIPC, LIPE, LIPG, LMNB1, LPL, LRIG1, LRRC8C, MAL, MAP2K1, MAP2K6, MAP2K7, MAP3K2, MAP3K3, MAPK1, MAPK11, MAPK14, MAPK3, MAPK8, MAPK9, MAX, MBD3, MBP, MECP2, MEDAG, MEF2C, MEF2D, MGAT3, MGAT5, MITF, MKNK1, MKX, MLANA, MMP2, MMP9, MNT, MST1R, MSTN, MSX2, MTA2, MTPN, MTTP, MUSK, MYCN, MYOC, MYOCD, MYRF, NAA10, NCR1, NEUROD1, NEUROG3, NF1, NFATC3, NFATC4, NFKBIA, NFKBID, NFKBIE, NFKBIZ, NFYB, NHERF1, NHERF2, NKX2-2, NLN, NOD2, NOTCH1, NPHS1, NR0B2, NR1D1, NR1H4, NR2E1, NR2F2, NR3C1, NR4A1, NR4A2, NR5A1, NR6A1, NRG1, NRXN1, NTN1, NUMBL, OPRK1, OSM, OTX1, OTX2, OXSR1, P4HTM, PARP2, PAX7, PAX8, PCSK1, PCSK2, PDE4B, PDGFB, PDGFRB, PDLIM2, PDX1, PDYN, PDZK1IP1, PER1, PER2, PGR, PIP5K1C, PITX1, PITX2, PKD1, PLD1, PLD2, PLG, PLN, PMCH, PMEL, PML, PNPLA2, PON1, POSTN, POU4F1, POU4F2, POU5F1, PPARG, PPIF, PRKAR1A, PRKAR2B, PRKCA, PRKCZ, PRL, PRMT5, PRNP, PROC, PROCR, PROX1, PSEN1, PSEN2, PTF1A, PTGDR, PTGS2, PTK2, PTPN1, PTTG1, PYY, RARA, RASSF1, RBBP4, RBM5, RBPJ, RCE1, RELA, RELB, REST, RET, RETN, RETNLB, RFX1, RFX2, RFXANK, RGS2, RHO, RHOJ, RNASE1, RORA, RORC, RXRA, RXRG, S100A4, SCARB1, SDCBP, SELP, SENP1, SERPINA12, SERPINA4, SERPINF1, SETDB1, SFRP5, SHH, SIAH2, SIM1, SIRT1, SIX1, SKAP1, SKI, SKIL, SLAMF6, SLC11A1, SLC16A1, SLC6A4, SLC9A1, SLPI, SMAD4, SMAD7, SMARCA2, SMARCA4, SMARCA5, SMARCB1, SMARCD3, SMPD1, SOCS2, SOCS7, SOD3, SOX1, SOX2, SOX3, SOX8, SOX9, SP1, SP3, SPDEF, SPP1, SRC, SREBF1, SSBP2, STAT6, STAU1, STC1, STOX1, SUMO1, SYK, TAC1, TACR2, TAF7L, TAL1, TBX5, TBXT, TCF4, TCF7L1, TCIRG1, TF, TFAP2A, TFCP2L1, TFF3, TG, TGFB1, TGM2, THRA, THRB, TLR6, TLX3, TNC, TNF, TNFRSF10B, TNFRSF1A, TNFSF8, TP53, TRAF2, TRAF6, TRHR, TSC22D3, TSHZ3, TSPYL5, TWIST1, TXK, TXNIP, TYK2, TYR, UBASH3A, UBQLN1, UCN, VCAM1, VDR, VEGFA, VIP, WASHC1, WDR77, WNK1, WNT10B, WNT11, WNT3A, WNT5A, WWTR1, YAP1, YBX1, YY1, YY2, ZBTB7B, ZFYVE9, ZMIZ2, ZNF217, ZNF652

Column: pgen.1005989.s012.xls-LS_G7_MetCorr_upstream_analysis-Extended_data_table_4_G7_Metastasis-correlated_signature_upstream_regulatory_genes
Genes (649): ABCB1, ACACA, ACACB, ACKR3, ACO1, ACOX1, ACSS1, ADAM10, ADAM17, ADCY3, ADCYAP1, ADIPOQ, ADIPOR1, ADIPOR2, ADM, ADRB2, ADRB3, AEBP1, AGER, AGPAT2, AGRP, AGT, AHR, AKT1, ALDH1A2, APOE, APP, AR, ARHGAP21, ARHGAP24, ARID1B, ARNT, ASF1A, ATF2, ATF4, ATP2A2, BACE1, BANF1, BARX1, BAZ1A, BCL6, BMAL1, BMP2, BMP4, BMP6, BMP7, BMPR1B, BMPR2, BNIP3L, BOC, BRD2, BSCL2, C1QL4, CAMK2D, CAP1, CARD9, CAV1, CAV2, CBFB, CCDC80, CCKBR, CCL2, CCL5, CCNK, CD40, CD44, CDC73, CDK2AP1, CDKN2A, CDX2, CEACAM1, CEBPA, CEBPB, CEBPD, CEBPE, CHUK, CLOCK, CNR1, CNTF, COMMD1, CREB1, CREBBP, CREM, CRKL, CSF1, CSF1R, CSF2, CSF3, CSRP3, CTF1, CTNNB1, CX3CL1, CXCL12, CXCL8, CXCR4, CXCR5, CYFIP1, CYP19A1, CYP1A1, CYTL1, DAG1, DCLK1, DCN, DDI2, DEPTOR, DGAT2, DICER1, DIO2, DIO3, DIRAS3, DMD, DNAJC15, DNMT3B, DOCK8, DPPA3, DSP, DUSP14, DYNC2LI1, DYSF, E2F1, EAF1, EBF1, EGF, EGFR, EGLN1, EGLN3, EGR1, EGR2, EGR3, EHF, EIF2AK4, EIF3E, ELF2, ELF3, ELOVL5, EN1, ENPP1, EP300, EPAS1, EPHB6, EPHX2, ERBB2, ERG, ERMN, ESR1, ESR2, ETF1, ETS1, ETS2, F2, F2RL1, FABP2, FABP5, FAM3B, FANCC, FAS, FBN1, FBXW7, FBXW8, FFAR1, FFAR4, FGF1, FGF10, FGF2, FGF21, FGF4, FGF5, FGF6, FGF7, FGF9, FGFR2, FLCN, FMN1, FNIP1, FOS, FOXA1, FOXA2, FOXC1, FOXC2, FOXD1, FOXF1, FOXL2, FOXO1, FSHR, FST, FTO, FZD4, FZD9, GABBR2, GABPA, GABPB1, GATA2, GATA4, GCG, GDF2, GDF9, GFPT1, GH1, GHR, GHRH, GHRL, GLI1, GLIS3, GMNN, GNA15, GNAS, GNAT3, GNB1, GNB2, GNE, GNG3, GNRH1, GPAM, GRIA3, GSC, GSTP1, GSX2, H1-6, HAND1, HBEGF, HDAC1, HDAC2, HDAC4, HDAC9, HDLBP, HES1, HEXIM1, HGF, HHEX, HIF1A, HIF3A, HLX, HMGA1, HMGCS2, HMOX1, HNF1A, HNF4A, HNRNPA2B1, HNRNPK, HOOK3, HOXA10, HOXA5, HOXA7, HOXA9, HOXB7, HOXB9, HOXC6, HOXC9, HOXD10, HOXD12, HOXD9, HRAS, HRG, HRH3, HSD11B1, HSPD1, HTR2C, HTR4, HTT, ICAM3, ICMT, IDH1, IDH2, IFI16, IFI6, IFNG, IFT88, IGF1, IGF1R, IGF2, IGFALS, IGFBP1, IGFBP3, IGFBP4, IKBKG, IKZF1, IL10, IL11, IL13, IL17A, IL1A, IL1B, IL22RA1, IL27, IL4, IL6, INHBA, INS, INSIG1, INSM1, INSR, IRF3, IRF4, IRS1, IRS2, ITGA1, ITPRID2, JAM2, JUN, KCNAB1, KDM2B, KIF3B, KIRREL1, KITLG, KLF15, KLF2, KLF4, KLF5, KRAS, LAMA5, LDLR, LEP, LEPR, LGALS12, LGR5, LIF, LIMS1, LIPE, LIPG, LMNA, LMNB1, LMX1B, LNX2, LOX, LPIN1, LPL, LRRC8C, LSP1, MAF, MAFB, MAP2K1, MAP2K2, MAP3K8, MAP4K4, MAPK1, MAPK8, MAPK9, MAPKAPK2, MARK2, MAX, MB, MBD1, MBD3, MED1, MEDAG, MEOX2, MEP1B, MET, MIB1, MIF, MKKS, MLX, MLXIP, MLXIPL, MMP12, MMP2, MMP7, MN1, MNX1, MRAP2, MSGN1, MSTN, MSX2, MTOR, MTPN, MYC, MYCN, MYD88, MYH6, MYOD1, MZF1, NAB2, NCOA1, NCOA2, NCOA3, NCOR2, NEDD9, NEUROD1, NEUROG1, NEUROG3, NF1, NFATC1, NFKBIA, NFKBIE, NFYA, NFYB, NKX2-1, NKX2-3, NKX2-5, NMU, NOCT, NOTCH1, NOTCH4, NOX4, NPC1, NPC2, NPFF, NPHS1, NPY, NQO1, NR1D1, NR1H3, NR1I2, NR2C2, NR2F2, NR3C1, NR4A1, NREP, NRIP1, OBP2B, OCLN, OCRL, OSM, P4HTM, PADI2, PARP2, PASK, PAX2, PAX3, PAX5, PDGFC, PDGFRB, PDLIM2, PDPK1, PDX1, PER1, PGR, PHLPP1, PHLPP2, PIK3CA, PIK3CG, PIK3R1, PKD1, PKD2, PLA2G2D, PLIN1, PLIN2, PLK2, PLK4, PMCH, PNRC2, POFUT1, POMC, POR, POU4F1, POU4F2, POU5F1, PPARA, PPARD, PPARG, PPARGC1A, PPBP, PPIF, PPP3R1, PRDM1, PRDM5, PRKAA2, PRKACA, PRKAG3, PRKCE, PRKG1, PRL, PRLR, PRMT5, PROX1, PRR5, PRRX1, PRRX2, PSEN1, PSEN2, PTGES, PTGS2, PTH, PTHLH, PTK2, PTPN1, PTPN11, PTPRE, PTPRJ, PTS, PYCR2, RAF1, RAPGEF3, RARA, RB1, RBP1, RBP4, RBP7, RBPJ, RC3H1, RCE1, RELA, RETN, RETNLB, RFX2, RGS1, RGS2, RHEB, RHOJ, RIPK2, RND2, RNF40, ROR2, RORA, RORC, RSU1, RTN4, RUNX1, RUNX1T1, RUNX2, RXRA, RXRG, S100A8, S100A9, SAMD4A, SAMSN1, SASH1, SAT1, SCD, SCX, SELENOS, SERPINA12, SERPINA4, SERPINF1, SGCB, SGK1, SHH, SIAH2, SIRT1, SIX3, SIX5, SKIL, SLC12A3, SLC13A1, SLC27A1, SLC27A4, SLC2A2, SLC39A14, SMAD3, SMAD4, SMAD5, SMAD7, SMARCA4, SMARCB1, SMPX, SNAI2, SND1, SNED1, SNURF, SOCS1, SOCS2, SOCS3, SOCS6, SOCS7, SOD1, SOX1, SOX2, SOX3, SP1, SP3, SP4, SPP1, SPR, SQSTM1, SRC, SREBF1, SREBF2, SRF, STAT1, STAT3, STAT4, STAT5A, STAT5B, STIL, STK40, STRA6, STXBP4, SUMO2, SUMO3, SYVN1, TADA3, TAS1R3, TBK1, TCF7, TCF7L1, TCF7L2, TCOF1, TEAD3, TET2, TFAP2A, TFAP2C, TGFB1, TGFB3, TGFBR2, THRA, THRB, TICAM1, TIMP1, TIMP2, TKT, TLL1, TLR3, TLR4, TLR9, TNF, TNFRSF1A, TNFSF11, TP53, TP63, TP73, TRAF3, TRG, TRH, TRIB1, TRIB3, TRPM7, TSC1, TSC2, TWIST1, TXK, TXNIP, UBD, UBE3A, UCN, UCP1, UCP3, UGCG, UHRF2, USF1, UTRN, UTS2R, VCAM1, VDR, VEGFA, WAC, WASF1, WNT10B, WNT3A, WNT5A, WT1, ZAP70, ZBED6, ZBTB16, ZEB1, ZFHX3, ZIC3, ZMPSTE24, ZNF184, ZNF217
